Paper: PMC5722916 (part 2 of 2)
Gene lists read by software from the paper's tables and supplementary files (Rummagene). Names were converted to human gene symbols, whatever the organism studied; row order is not kept.

Column: 41598_2017_17614_MOESM2_ESM.xlsx-Sheet1-M15
Caption: Fig. S5. Genes for each of these six modules are provided in Supplementary Data **S1**  Supplementary Data S1
Genes (329): AADAT, ABHD17C, ABLIM3, ACADVL, ACTA2, ADAMTS2, AEBP1, ALCAM, AMPD3, ANKRD50, ANTXR2, APBB1, ARAP2, ARL14EP, ARMCX1, ARMCX6, ARRDC4, ARSI, ATG16L2, ATL3, ATP8B2, ATP9A, ATXN1, AXL, B3GALNT1, B4GALNT4, BACE1, BBS10, BDKRB1, BIVM, BMP1, BNC1, BOK, C1RL, CA11, CACNB3, CAPG, CCBE1, CCDC69, CCDC8, CCDC92, CCNJ, CDH2, CDK18, CENPV, CERK, CERS6, CHST3, CKAP4, CKLF, CLSTN3, CLU, CMTM7, CNN1, COL16A1, COL18A1, COL3A1, CPE, CPLANE1, CPS1, CRABP2, CRTAP, CUL7, DECR1, DEPDC7, DKK3, DNAJC15, DPYSL3, DST, DTX3, DYRK4, EFEMP2, EFNB3, EHHADH, EIF5A2, ELMOD2, EMB, ENTREP3, EOGT, EPOR, ERICH5, EVC, EXT1, FAM114A1, FAM171A1, FAT1, FBLIM1, FBXO38, FCGRT, FILIP1L, FKBP10, FKBP11, FLRT2, FSTL1, FYN, FZD6, GFPT2, GLIPR1, GLTP, GOLIM4, GPR162, GPRC5B, GPRC5C, GPSM1, GSDMD, GSPT2, GSTA4, GYPC, HAGHL, HAPLN3, HDAC7, HDGFL3, HEBP1, HEG1, HLTF, HMGA2, HOXB2, HTRA3, ID3, IDUA, IFITM3, IFT27, IGFBP2, IGFBP7, IL17RC, IQCK, IRAK2, ITGA1, ITGA3, ITPKB, JPH1, KCNMA1, KCNQ5, KDELR3, KIF3C, LARGE1, LMAN1, LPGAT1, LPP, LRIG3, LY6E, LYPD6, LYPD6B, LZTFL1, MAGED1, MAP1B, MAP3K12, MAP3K6, MAP9, MATN2, MATN3, MBOAT7, MBP, MCCC2, MDFI, MEST, MFAP2, MFGE8, MGST2, MICAL1, MLLT11, MLPH, MNMIP1, MOCOS, MOXD1, MTX3, MXD4, MYEF2, MYLK, MYRF, NCS1, NEO1, NFATC4, NHSL2, NICN1, NIPAL3, NIPSNAP1, NME4, NREP, NT5DC2, NUCB2, NUDT12, OAF, OBSL1, OLFML3, ORAI3, OSBPL1A, OSBPL5, OSMR, OXTR, P3H1, P3H3, P3H4, P4HTM, PAN2, PAQR6, PARP6, PARP8, PBX3, PCED1A, PCMTD1, PCOLCE, PDGFRB, PDPN, PEX6, PFN2, PHLDA1, PKD2, PKIG, PLEKHG5, PLOD1, PLPP1, PMP22, PODXL, PPIC, PPM1L, PPP1R26, PPP3CC, PRNP, PROS1, PRRT2, PRSS23, PTGFRN, PTGR1, PTGR3, PTPRS, PXYLP1, RAB32, RAB34, RAI1, RALBP1, RASA3, RFX5, RGL3, RHOBTB2, RHPN1, RPS6KA6, RTL5, RTL8B, SAMD10, SCRN1, SDC3, SELENOM, SEMA3F, SERPINH1, SFRP1, SFXN3, SGSM2, SH3BGRL, SLC16A9, SLC22A17, SLC25A20, SLC25A22, SLC25A29, SLC25A46, SLC35D2, SLC39A11, SLC39A6, SLC4A3, SMAD6, SMARCD3, SMO, SNAI2, SNX7, SORBS3, SPAG16, SPARC, SPATA20, SPHK1, SPIRE1, SPRY2, SRPX2, STAP2, SV2A, SYNGR1, TAGLN, TBC1D16, TBX15, TCN2, TCTN1, TEKTIP1, TEX2, TGFB1, TGFB3, TGFBI, THBS3, TIMP1, TK2, TLCD5, TMCO4, TMEM123, TMEM216, TMEM25, TMEM35B, TMEM47, TMEM98, TMX4, TNC, TNFRSF25, TOM1L1, TOR4A, TRIM24, TRIQK, TRO, TSPAN3, TSTD1, TTC17, TTC32, TWSG1, TXNIP, VIM, WDR19, XXYLT1, YPEL2, ZBTB47, ZC3H12C, ZDHHC8, ZFP36L2, ZNF251, ZNF358, ZNF532, ZNF579, ZNF580, ZNF621, ZNF629, ZNF671, ZNF691, ZNF711, ZNF827

Column: 41598_2017_17614_MOESM2_ESM.xlsx-Sheet1-M16
Caption: Fig. S5. Genes for each of these six modules are provided in Supplementary Data **S1**  Supplementary Data S1
Genes (658): ABCA5, ABHD16B, ABHD3, ABLIM3, ACADVL, ACAP3, ACCS, ACER3, ACOT9, ACP2, ACSL3, ACYP2, ADAM12, ADAMTS6, ADCY7, ADGRG6, ADHFE1, ADORA2B, AFF3, AGPAT3, AHR, AIFM2, AK3, ALCAM, ALKBH3, ALS2CL, AMFR, ANGPTL4, ANKH, ANKRD1, ANKRD50, ANKS6, ANTXR1, ANTXR2, ANXA1, ANXA3, ANXA4, ANXA6, ARAP2, ARGLU1, ARHGAP44, ARHGDIB, ARHGEF40, ARL14EP, ARL4A, ARL8A, ARMCX1, ARRDC4, ARSD, ASAP2, ASIC3, ATG16L2, ATL3, ATP10D, ATP2B1, ATP6AP2, ATP6V0A1, ATP8B2, ATP9A, AUTS2, AXL, B3GALNT1, BACE1, BBS10, BCAS4, BDKRB1, BDKRB2, BID, BIK, BLVRA, BMP1, BMPR1A, BOK, BST1, BTBD19, BTBD3, BTN2A1, BTN2A2, BTN3A1, BTN3A2, C8orf82, CALCOCO1, CAP2, CASD1, CAVIN1, CBR1, CBR4, CBX6, CCDC149, CCDC159, CCDC24, CCDC71L, CCDC80, CCDC88A, CCDC92, CCN1, CCN2, CCNJ, CCNL2, CD248, CD44, CD52, CD58, CD59, CD82, CDC42EP3, CDIP1, CDK6, CDKN1C, CDKN2B, CDR2L, CEBPD, CEMIP, CEP164, CERS6, CHMP6, CHST11, CHST3, CKAP4, CLCF1, CLDN15, CLEC2D, CLHC1, CLIP2, CLMN, CNKSR3, CNOT12, COL5A2, COMT, CPA4, CPD, CPEB2, CPLANE1, CPQ, CRABP2, CSAD, CSF1, CST3, CTPS2, CTSD, CTSO, CUEDC1, CUL7, CXCL16, CYB5D2, CYP1B1, CYP27A1, DCN, DDAH1, DENND2B, DENND5B, DGKA, DHRS3, DHRS4, DIAPH2, DIPK1A, DKK3, DLG4, DMPK, DNAL4, DNMBP, DPP7, DPY19L1, DTNB, DTX3L, DUSP23, DUSP6, DYRK1B, ECI2, ECM1, EDN1, EFEMP1, EHHADH, ELOVL4, ELOVL7, EMB, EMC10, EME2, EML1, EMP3, ENTPD4, ENTREP3, EPHA2, EPHB2, EPSTI1, ERMAP, ETFDH, ETS1, EVA1B, FAM111A, FAM171B, FAM228B, FAM229A, FAS, FBLIM1, FBLN7, FBN1, FBN2, FBXL2, FBXO6, FILIP1L, FKBP11, FKRP, FLNC, FMNL3, FN1, FRMD6, FSTL1, FZD6, GABARAPL1, GALC, GARIN5A, GBGT1, GJA1, GLCE, GLIPR1, GLIPR2, GLIS3, GLT8D2, GMPR, GOLIM4, GPD2, GPR176, GPRC5A, GPRC5B, GSDMB, GSDMD, GSDME, GSN, GSPT2, GSTO1, GYPC, H1-2, H3C6, HACD1, HCFC1R1, HDAC7, HEBP1, HEXD, HFE, HGSNAT, HIPK2, HIVEP2, HMGCL, HOXB2, HSBP1L1, HSD3B7, HSPB1, HSPB6, IAH1, ID4, IFFO1, IFI16, IFITM1, IFITM2, IFITM3, IFNAR1, IGFBP3, IGFBP4, IGFBP7, IKBKE, IKZF2, IL17RC, IL32, IL4R, INHBA, INPP1, INTS6L, INTU, IQCK, IRF7, IRF9, IRS1, ISL1, ITGA3, ITPKB, ITPR2, ITPRID2, IVD, JAK2, JOSD2, JUN, KCNG1, KCNK6, KCTD7, KIFC3, KISS1, KLF7, KLHL22, KRCC1, LAMB2, LAMB3, LAP3, LAYN, LBH, LENG8, LHFPL2, LIMCH1, LMCD1, LMNTD2, LPIN2, LPP, LRATD2, LRP11, LRRC75B, LTBP3, LURAP1L, LY6K, LYSMD2, LZTS3, MALT1, MAN1A1, MAN2C1, MANBA, MANSC1, MAP1B, MAP3K6, MAPK8IP3, MAPRE2, MARCKS, MASP2, MATCAP2, MBD2, MBOAT1, MEF2A, MEST, MET, MFGE8, MGST1, MIB2, MICAL1, MICU3, MIEF2, MLLT6, MME, MMP9, MNMIP1, MOB3C, MORN4, MOXD1, MSN, MTCL1, MTHFR, MTMR11, MTSS1, MTX3, MUC1, MXD4, MYADM, MYD88, MYEF2, MYORG, MZF1, N4BP2L1, NAAA, NAPRT, NDRG2, NECTIN3, NEK3, NEXN, NFKBID, NFKBIZ, NIBAN1, NIPAL1, NIPAL3, NKTR, NMB, NME3, NPB, NR2F2, NR3C1, NRP1, NRP2, NTN4, NTPCR, NUDT12, NUDT19, NYNRIN, ORAI2, ORAI3, OXCT1, P3H1, P4HTM, PABPC3, PAPPA, PARP14, PARP6, PARP8, PARP9, PCDHGC3, PCMTD1, PCSK1N, PDE10A, PDGFD, PDK2, PDLIM5, PEA15, PEX39, PEX6, PGAM2, PGAP6, PHLDA1, PHLPP2, PHTF1, PIERCE1, PIGQ, PKD2, PKIG, PKP2, PLA2G4C, PLAGL1, PLAU, PLAUR, PLEKHG5, PLEKHO1, PLPP1, PM20D2, PMP22, PNRC1, PNRC2, PODXL, POLE4, POSTN, PPM1M, PPP1R26, PPP1R9A, PPP3CC, PRNP, PROSER3, PRRG1, PRRT2, PRSS12, PRSS23, PTGFRN, PTPN13, PTPN9, PTPRJ, PTPRK, PTPRM, PTTG1IP, PVR, RAB32, RAB9A, RARG, RASA3, RB1CC1, RBMS3, RCBTB2, REC8, RELB, RFX5, RGL3, RGS20, RHBDD1, RHOBTB1, RHOBTB3, RHOQ, RILP, RIPOR1, RIT1, RND3, RNF170, RPS6KA6, RRAGB, RRAS, RSRP1, RTL5, RTL8B, S100A1, S100A16, S100A3, S100A4, S100A6, S1PR3, SAMD10, SAMTOR, SAP25, SAT2, SBNO2, SCARB1, SCCPDH, SCD5, SCMH1, SCRIB, SCRN1, SDSL, SEC31B, SEMA3B, SEMA3C, SEMA3F, SERPINB7, SERPINB8, SERPINE2, SERPINH1, SFXN5, SGCE, SGMS2, SGSM2, SH2D5, SH3BGRL3, SHFL, SHISA4, SIRPA, SIRT5, SLC16A13, SLC16A2, SLC16A5, SLC25A12, SLC25A22, SLC25A46, SLC2A12, SLC35D1, SLC39A13, SLC4A3, SLC67A1, SLC8A1, SLC9B2, SLC9D1, SLCO2A1, SLFN5, SMAD1, SMOC1, SMPD1, SMS, SMURF2, SNX7, SOX7, SPAG16, SPARC, SPATA20, SPHK1, SPINDOC, SPIRE1, STAP2, STARD13, STOM, SVEP1, TAGLN, TBC1D1, TCF4, TCTN1, TESK1, TEX2, TEX30, TFAP2A, TFE3, TFPI, TFPI2, TGFB2, TGFBI, TGM2, THBS1, THBS3, THSD4, TIGD5, TIMP3, TK2, TLCD5, TLE4, TMCO4, TMEM106A, TMEM117, TMEM150C, TMEM216, TMEM25, TMEM268, TMEM35B, TMEM42, TMEM64, TMEM65, TMEM98, TMX4, TNFRSF12A, TNFRSF25, TOM1L1, TOP6BL, TOR4A, TOX, TP53I11, TP53I13, TP53INP2, TPCN1, TPGS1, TPP1, TRAF1, TRAF5, TRAM1L1, TRANK1, TRIM2, TRIM21, TRIM25, TRIM4, TRIM44, TRIM68, TRIM8, TSTD1, TTC32, TTLL1, TUSC1, TUSC3, TWIST1, TXNDC15, TXNIP, TXNRD3, UBE2J1, UBE2L6, UCHL1, UGCG, ULK2, VAMP1, VASN, VGLL3, VILL, VIM, VMAC, WDR90, WHRN, WNT5A, WTIP, WWP1, ZBTB47, ZC3HAV1L, ZDHHC1, ZDHHC8, ZFP36, ZFP36L2, ZFTA, ZHX2, ZIK1, ZMIZ2, ZMYM5, ZNF175, ZNF22, ZNF222, ZNF223, ZNF329, ZNF350, ZNF354C, ZNF433, ZNF462, ZNF488, ZNF518B, ZNF549, ZNF550, ZNF577, ZNF614, ZNF616, ZNF629, ZNF649, ZNF671, ZNF691, ZNF780B, ZNF827, ZNF83, ZNF841, ZNF862, ZNF90, ZYX

Column: 41598_2017_17614_MOESM5_ESM.xlsx-100_TE-specific_genes-Gene_Symbol
Caption: these trophectoderm-specific genes, most are expressed in ESCd (Supplementary Fig. S10 and Supplementary Data **S4**)  Supplementary Data S4
Genes (100): ABCG2, ACTN1, ADAM15, ADK, ALPP, ANKRD6, ANXA6, ARHGAP23, ARHGEF26, ATP6V0A4, ATP6V1B1, ATP8B1, BASP1, C4BPB, CAST, CD24, CD53, CITED4, CLDN10, CLDN3, CLDN4, CYP26A1, DAB2, DNAJC6, EFNA1, ELOVL6, EMP2, ENPEP, FABP3, FASN, FBXL18, FHL2, FOLR1, FRMD4B, GAB2, GALNT10, GATA2, GATA3, GLIPR2, GM2A, GPRC5A, GREB1L, GRHL2, HIP1, IFT25, JDP2, KRT18, KRT19, KRT8, LAD1, LARGE2, LRP2, LRRFIP1, MYC, MYCT1, MYL11, MYO6, MYOF, NIM1K, NPC2, OLFML1, OSBPL6, PALLD, PDGFA, PDLIM1, PIP5K1B, PLAC8, PPME1, PPT1, PRSS8, PTGES, PWWP2B, RAB25, RFLNB, S100A16, S100A6, SH3GL3, SLC12A3, SLC19A3, SLC28A3, SLC34A2, SLC7A2, SLC7A4, SLC7A5, SUN3, SYBU, TACSTD2, TAGLN2, TCF7L1, TEAD1, TET2, TFRC, TGFBR3, TMEM106C, TMEM171, TMPRSS13, TMPRSS2, TSPAN15, VAMP8, WNT7A

Column: 41598_2017_17614_MOESM5_ESM.xlsx-Top_100_polar_TE_genes-Gene_Symbol
Caption: these trophectoderm-specific genes, most are expressed in ESCd (Supplementary Fig. S10 and Supplementary Data **S4**)  Supplementary Data S4
Genes (96): ADM, ANXA1, ATP10D, BHLHE40, C2orf72, CAPN6, CAV1, CCR7, CGA, CGB5, CGB8, CLEC1A, CPM, CREB3L2, CSF3R, CYP19A1, CYP2C18, CYRIA, DLX5, DLX6, ERBB3, ERVFRD-1, ERVV-1, ERVV-2, ESRRG, FAM131A, FHDC1, FST, GAST, GCM1, GNE, GNG12, GPR32, GRAMD2B, GREM2, HEXIM1, HOPX, HSPB8, IFRD1, IL1R1, KATNBL1, KRT23, KRT80, LGALS16, LURAP1L, LYPD3, MACIR, MLLT11, MRGPRX1, MUC15, MXD1, MYO10, MYO1E, NATD1, NECTIN4, NRP1, NUCB2, OVOL1, PDLIM2, PGC, PGF, PHKG2, PHLDB2, PHLDB3, PID1, PKIA, PLK2, PRKCH, PRR9, PTPRE, QSOX1, RHOBTB1, S1PR2, SDC1, SERPINB9, SGK1, SLC13A4, SLC22A11, SLC38A3, SLC40A1, SLCO4A1, SMPDL3B, SP6, SPATA13, ST8SIA4, TGFBR2, TNFAIP3, TREM1, TREML2, TRPV2, VSIR, WIPI1, ZC2HC1C, ZFAT, ZNF277, ZNF750

Column: 41598_2017_17614_MOESM4_ESM.xlsx-M6-Gene
Caption: then defined bottleneck genes as representing the top 5% for each network (Supplementary Data **S3**)  Supplementary Data S3
Genes (18): ACACB, ACAN, DHRS2, ERBB2, ETV4, FAAH, FAAH2, FGFR3, GALNT2, GCNT1, GPT2, MMP15, MMP2, MUCL1, PGF, ST3GAL1, TIMP1, TYRO3

Column: 41598_2017_17614_MOESM4_ESM.xlsx-M14-Gene
Caption: then defined bottleneck genes as representing the top 5% for each network (Supplementary Data **S3**)  Supplementary Data S3
Genes (322): ABCA7, ACER3, ACTA2, ACTC1, ACVR2A, ADAM10, ADAMTS13, ADAMTS18, ADAMTS2, ADAMTS20, ADAMTS3, ADAMTS5, ADAMTS9, ADRA1B, ADRA1D, ALDH1A2, ALOX15, APOA1, APOB, APOE, AREG, ASAH1, ATP12A, ATP1B1, ATP6AP2, ATP6V0A4, B3GNT9, B4GALT6, BACE1, BCL6, BDKRB2, BMP2, BMP4, BMPR1A, BOC, BST1, C1GALT1, C3, CAB39L, CACNA2D1, CACNG4, CADM1, CALCB, CAMK1G, CAMK2A, CASK, CASR, CCKBR, CCND2, CD47, CDH10, CDH11, CDH3, CDH8, CDON, CERS6, CES4A, CGNL1, CLCN5, CLHC1, CNTFR, COL11A1, COL12A1, COL16A1, COL18A1, COL1A1, COL1A2, COL23A1, COL25A1, COL3A1, COL4A5, COL4A6, COL5A1, COL6A3, COL6A6, CRH, CRLS1, CSAD, CST3, CTHRC1, CXCL12, CYP1A1, CYP2C19, CYP2C8, CYP2C9, CYP2E1, CYP2S1, CYP3A5, CYP3A7, CYSLTR2, CYTH2, DACT1, DCN, DHRS3, DHRS9, DKK3, DLG2, DOCK4, DRD4, EDNRA, EDNRB, EFNA5, EFNB2, EGF, ENPP1, ENTPD4, EPHA1, EPHA3, EPHA4, EPHB6, EPN3, F11R, FAM3C, FBLN1, FBN3, FBXO2, FBXO44, FES, FHOD3, FKBP1B, FOXO1, FST, FXYD6, FZD6, FZD8, GALNT11, GALNT12, GALNT5, GALNT7, GAS1, GDF6, GFRA1, GGT5, GLB1, GPC5, GPX7, GPX8, GSTM1, GSTM2, GSTM3, GUCA1A, GUCA1B, GUCY1A1, HOMER2, HS3ST1, HS3ST4, HSPG2, HTR1B, HTR1E, ID1, IGDCC3, IGF2, IGFBP2, IGFBP3, IGFBP5, IL1R1, IL20RA, IL20RB, IL23A, INPP5D, IRAK2, IRAK4, IRF4, ITGA9, ITGAV, ITGB6, ITPKB, KCNE5, KCNJ5, KCNMA1, KCNMB4, KCTD7, KDR, KIT, LAMB1, LEPR, LGI1, LMOD1, LPCAT2, LPCAT4, LRP2, LRRC3B, LTC4S, LTF, LUM, MAPK4, MASP2, MCHR1, MEF2A, MGST1, MTMR7, MUC20, MUCL1, MYL7, MYO5B, MYOCD, NDST3, NECTIN3, NEO1, NES, NGEF, NID2, NLGN4X, NLGN4Y, NME3, NOG, NOS2, NPY, NR0B1, NTF4, NTRK2, NUDT12, OXGR1, OXTR, P2RY2, P2RY6, PAK3, PAK6, PAPPA2, PCSK5, PDE3A, PDE3B, PDE6B, PDE9A, PDGFB, PENK, PGR, PIK3C2G, PIP4K2A, PIP4P2, PLA2G4A, PLA2G4F, PLCB1, PLCD1, PLD3, PLPP1, POLI, POMC, PRICKLE2, PRKAA2, PRKCE, PTGIS, PTGS2, PTH1R, RAMP1, RAP1GAP, RARRES2, RBL2, RBP1, RBP2, RBP4, RDH10, RELN, REN, RIMS2, RLBP1, ROR1, RPS6KA2, RUNX1T1, RYR2, SBSPON, SC5D, SCNN1A, SDC2, SELENOP, SEMA3A, SEMA5A, SERPING1, SESN3, SFRP2, SGK2, SH3PXD2A, SHC2, SLC18A3, SLC2A8, SLIT2, SLIT3, SNAI2, SPRY2, SPSB4, SST, ST6GALNAC3, STAT6, STON2, STRA6, SVIL, TAC3, TAS2R10, TAS2R5, TBC1D1, TCF4, TFAP2B, TGFB2, TGFBI, THBS1, THBS3, THSD7A, TIRAP, TLN2, TLR7, TM7SF2, TMEM106B, TMOD2, TNC, TNNT2, TPM1, TRDN, TRIM17, TRIM2, TRIM45, TSPOAP1, TTR, TUB, UNC5B, UNC5C, USP9Y, VANGL2, VCAN, VIPR1, WNT4, WNT5A, WNT6

Column: 41598_2017_17614_MOESM4_ESM.xlsx-M16-Gene
Caption: then defined bottleneck genes as representing the top 5% for each network (Supplementary Data **S3**)  Supplementary Data S3
Genes (183): ACADVL, ACER3, ACSL3, ADAMTS6, ADCY7, ADORA2B, AGPAT3, AK3, ALCAM, ANXA1, ANXA6, ARAP2, ARHGAP44, ARHGDIB, ASAP2, ATP6AP2, AXL, BACE1, BDKRB1, BDKRB2, BID, BMP1, BMPR1A, CAP2, CBR1, CBR4, CCN1, CCN2, CD248, CD44, CDC42EP3, CERS6, CHST11, CHST3, CLCF1, COL5A2, CPA4, CSF1, CTPS2, CTSD, CTSO, CUL7, CXCL16, DCN, DGKA, DHRS3, DHRS4, DTX3L, ECI2, ECM1, EDN1, EFEMP1, EHHADH, ENTPD4, EPHA2, EPHB2, ETS1, FAS, FBLIM1, FBN1, FBN2, FBXL2, FBXO6, FLNC, FN1, FZD6, GALC, GJA1, GMPR, GPD2, GPR176, HDAC7, HEBP1, HFE, HMGCL, HSPB1, IFITM1, IFITM2, IFITM3, IFNAR1, IGFBP7, IKBKE, IL4R, INHBA, IRF7, IRF9, IRS1, ITGA3, IVD, JAK2, JUN, KCTD7, KISS1, KLHL22, LAMB2, LAMB3, LPIN2, LTBP3, MBOAT1, MEF2A, MEST, MET, MIB2, MICAL1, MMP9, MSN, MUC1, MYD88, NMB, NME3, NPB, NR3C1, NRP1, NRP2, NTN4, NTPCR, OXCT1, P3H1, PARP14, PARP9, PDE10A, PDGFD, PDK2, PHLPP2, PKP2, PLAU, PLAUR, PLEKHG5, PLPP1, POLE4, POSTN, PPP3CC, PRNP, PTPN13, PTPRJ, RASA3, RELB, RHOBTB1, RHOQ, RRAS, S100A16, S1PR3, SCARB1, SCCPDH, SEMA3C, SEMA3F, SERPINB8, SERPINE2, SERPINH1, SGMS2, SIRT5, SLC4A3, SMAD1, SMPD1, SMURF2, SPARC, SPHK1, STARD13, TCF4, TESK1, TFPI, TGFB2, TGFBI, THBS1, THBS3, THSD4, TIMP3, TNFRSF25, TOR4A, TRIM2, TRIM21, TRIM25, TRIM4, TRIM68, TRIM8, TWIST1, UBE2J1, UBE2L6, UGCG, VASN, VIM, WNT5A, WWP1

Column: 41598_2017_Article_17614.nxml--Bottleneck_Genes
Caption: in placental development, especially as it is related to TB, migration, and invasion (Table **1**)  List of bottleneck genes in the PPI networks of the ESCd co-expression modules with their function in placental developmentERBB2MMP2EGFPTGS2KDRPLCB1EDNRAWNT5AHSPG2ITGAVCOL3A1PDGFBTHBS1NOS2STAT6LUMKITPOMCLRP2JUNCD44FASMETEDN1DCNADCY7IRF7EHHADHSMPD1
Genes (29): ADCY7, CD44, COL3A1, DCN, EDN1, EDNRA, EGF, EHHADH, ERBB2, FAS, HSPG2, IRF7, ITGAV, JUN, KDR, KIT, LRP2, LUM, MET, MMP2, NOS2, PDGFB, PLCB1, POMC, PTGS2, SMPD1, STAT6, THBS1, WNT5A
